Paper: PMC3766266 (part 17 of 105)
Gene lists read by software from the paper's tables and supplementary files (Rummagene). Names were converted to human gene symbols, whatever the organism studied; row order is not kept.

Column: 1476-4598-12-70-S6.xlsx-c2_all_v3_1_symbols_7ARACNE_FAe-PCK2
Genes (2249): A2M, AARS1, AASDHPPT, AASS, ABCA1, ABCC3, ABCC4, ABCD2, ABL2, ABLIM2, ABR, ABRAXAS1, ABTB1, ACAA2, ACACA, ACAD10, ACADS, ACAP2, ACD, ACHE, ACKR1, ACKR3, ACLY, ACOT8, ACOX2, ACOX3, ACP5, ACTB, ACTC1, ACTN1, ACTR1A, ADAM10, ADAM19, ADAM29, ADAM9, ADAMTS1, ADAR, ADARB2, ADCY2, ADCY3, ADCY4, ADD2, ADD3, ADGRG1, ADM, ADNP, ADRA1A, ADRB1, ADRM1, AFP, AFTPH, AGO2, AGT, AGTPBP1, AGTR1, AHNAK2, AHR, AIF1, AIMP2, AK4, AKAP12, AKAP19, AKAP9, AKIP1, AKIRIN1, AKR1A1, AKR1C1, AKR1C3, AKT1, AKT2, AKTIP, ALAS1, ALCAM, ALDH1A3, ALDH1L2, ALDH2, ALDH3A2, ALDH6A1, ALG13, ALG2, ALG9, ALOX15, ALOX5AP, AMD1, AMZ1, ANAPC11, ANAPC5, ANGPTL4, ANKH, ANKRD1, ANKRD10, ANKRD44, ANLN, ANO6, ANP32E, ANTXR1, ANTXR2, ANXA13, ANXA2, ANXA3, ANXA4, ANXA5, ANXA6, AOC3, AOPEP, AOX1, AP1M2, AP2B1, APAF1, APBB1IP, APBB2, APCDD1L, APH1A, APH1B, APOBEC1, APOBEC2, APOD, APOE, AQP7, AQP8, AR, ARAP3, AREG, ARHGAP11A, ARHGAP6, ARHGDIB, ARHGEF11, ARHGEF19, ARHGEF2, ARHGEF26, ARHGEF7, ARID5B, ARL4C, ARPC1B, ARPC2, ARPC5, ARRB1, ARSA, ART3, ART4, ASAH1, ASAP1, ASB15, ASNS, ASNSD1, ASPH, ASPNAT, ASXL1, ATCAY, ATF1, ATF2, ATF3, ATF5, ATG4A, ATG4C, ATM, ATP10D, ATP12A, ATP13A3, ATP1A2, ATP1A3, ATP2A1, ATP2B4, ATP5F1C, ATP5MC3, ATP5MJ, ATP5PB, ATP6V0D1, ATP6V1A, ATP6V1C1, ATP6V1E2, ATP6V1G1, ATP7A, ATR, ATRX, AURKAIP1, AURKB, AVL9, AVP, AVPR2, AXL, B2M, B3GAT3, B3GNT5, B4GALT1, B4GALT4, B4GALT5, B4GALT6, BAD, BAG6, BAIAP3, BAMBI, BASP1, BBOF1, BBS2, BBS4, BCAM, BCAS1, BCL11A, BCL3, BCL6, BCLAF1, BDH1, BDNF, BEX4, BGN, BHLHE40, BICDL1, BIRC5, BLOC1S1, BLVRA, BMP2, BMP4, BMP7, BMPR2, BNIP3, BORA, BRAF, BRD2, BTC, BTG1, BTN3A3, BUB1, BUB1B, BYSL, C12orf57, C14orf132, C1QA, C1QL2, C1R, C4BPA, C5orf24, C5orf34, C6, C7, C8G, CA2, CA6, CACNA1G, CACNB2, CACNB3, CACTIN, CAD, CADM1, CALCA, CALM2, CALM3, CALML4, CAMK2D, CAMK2G, CAMKK2, CAP1, CAPG, CAPN2, CAPN3, CARD18, CARD9, CASKIN2, CASP1, CASP4, CAV1, CAVIN1, CBFB, CBLN1, CBX6, CCDC12, CCDC120, CCDC28B, CCDC6, CCL3, CCL5, CCN1, CCNA2, CCNB1, CCND1, CCNE1, CCNT2, CCNY, CCR7, CD151, CD163, CD22, CD24, CD247, CD38, CD3D, CD4, CD52, CD53, CD55, CD58, CD59, CD69, CD74, CD86, CDC20, CDC25A, CDC25B, CDC42, CDC6, CDCA5, CDCA7, CDH1, CDH2, CDK10, CDK13, CDK14, CDK19, CDK5, CDKAL1, CDKN1A, CDKN1C, CDKN2A, CDKN2B, CDKN2C, CDS1, CDS2, CEACAM1, CEBPA, CEBPB, CEBPD, CEBPG, CELA1, CENPA, CENPI, CENPO, CEP128, CEP19, CEP55, CES1, CFC1, CFD, CFHR4, CFI, CFL1, CH25H, CHAC1, CHD1L, CHEK2, CHERP, CHI3L1, CHKA, CHMP2A, CHORDC1, CHRNA1, CHRNA5, CHRNE, CHST11, CIDEC, CILP, CIRBP, CITED2, CKAP4, CKM, CKS1B, CLASP1, CLCA2, CLDN1, CLDN2, CLDN20, CLDN3, CLDN7, CLEC16A, CLIP1, CLK1, CLK4, CLN3, CLN6, CLTA, CLU, CMPK2, CNN1, CNR1, CNRIP1, CNST, CNTNAP1, COL13A1, COL14A1, COL15A1, COL17A1, COL18A1, COL1A1, COL1A2, COL20A1, COL3A1, COL4A3, COL5A2, COL6A1, COL6A2, COL6A3, COL7A1, COLGALT1, COPA, CORO1A, CORO2A, COTL1, COX15, COX5B, COX6B1, COX7B, CPD, CPE, CPEB3, CPNE2, CPNE5, CPOX, CPS1, CPSF1, CPT1B, CR1, CRADD, CREB1, CREBBP, CREBZF, CREM, CRIM1, CRYBG3, CS, CSF2RA, CSF3R, CSH2, CSNK1A1, CSNK1G1, CSNK1G2, CSNK2A1, CST3, CSTB, CTDSP2, CTNNAL1, CTSB, CTSC, CTSO, CUL1, CUL4A, CUL7, CUX1, CXCL1, CXCL10, CXCL12, CXCL8, CXCR4, CYBB, CYBRD1, CYLD, CYP1A1, CYP1B1, CYP21A2, CYP26B1, CYP26C1, CYP2A6, CYP2C19, CYP2E1, CYP3A7, CYP4F11, CYP4F2, CYP4F22, CYP51A1, CYP7A1, CYP7B1, CYP8B1, CYREN, CYTH4, DAO, DAPK1, DAZL, DBF4, DCBLD2, DCK, DCLRE1A, DCTD, DCTPP1, DDC, DDHD2, DDIT3, DDIT4, DDOST, DDT, DDX10, DDX11, DDX17, DDX19B, DDX24, DDX39A, DDX46, DDX6, DDX60L, DEFB105B, DEFB132, DEK, DEPDC1, DEPDC1B, DEPTOR, DERA, DERL1, DFFB, DGKG, DHRS2, DHRS3, DHRS9, DHX8, DHX9, DIAPH3, DIO1, DIO3, DIRAS1, DIS3, DKK3, DLG1, DLG5, DNAAF6, DNAH17, DNAJA1, DNAJA4, DNAJB2, DNAJC1, DNAJC27, DNAJC3, DNAJC6, DNASE2, DNM2, DNMBP, DOCK1, DOCK10, DOCK2, DOK1, DOK5, DPM3, DQX1, DRC11, DRD1, DRICH1, DSCC1, DSG2, DSP, DTNA, DTX1, DUSP22, DUSP3, DUSP6, DUT, DVL1, DYNC1H1, DYNLT3, DYRK2, E2F2, E2F3, EBAG9, EBF4, ECH1, ECI1, ECSIT, ECT2, EDIL3, EDN2, EDN3, EDNRB, EEF1A1, EFNA5, EFNB1, EFNB2, EGF, EGFR, EGLN2, EGR1, EGR4, EHBP1, EHHADH, EID2B, EIF1AX, EIF2A, EIF2AK2, EIF2AK3, EIF2S2, EIF2S3, EIF3K, EIF4EBP1, EIF4G2, EIF5A, EIF5A2, EIF5B, EIF6, ELAC1, ELF1, ELK1, ELOC, ELOVL3, ELP2, ELP3, EMD, EMG1, EMILIN1, EML2, EML4, EN2, ENAH, ENDOD1, ENG, ENOSF1, ENTPD5, EP300, EPB41L2, EPHA2, EPHA5, EPHB4, EPHX1, EPOR, ERBB2, ERBIN, ERCC1, EREG, ERF, ERI1, ERN2, ESCO2, ESM1, ETF1, ETFB, ETFDH, ETNK2, ETS1, EVL, EVPL, EWSR1, EXOSC1, EXOSC4, EXT1, EYA1, F11R, F3, F5, FABP1, FABP7, FADS2, FADS3, FAHD2A, FAHD2B, FAM107B, FAM168A, FAN1, FANCB, FANCD2, FANCF, FANCG, FAR2, FARP1, FARP2, FARSA, FAS, FASN, FAT1, FAT3, FBLN1, FBN2, FBP1, FBXL18, FBXO8, FCAR, FCER1G, FCER2, FCGBP, FCHO2, FCRL2, FDPS, FDX1, FEM1B, FGA, FGD5, FGD6, FGF1, FGF10, FGF12, FGF14, FGF20, FGF23, FGF5, FGF6, FGF9, FGFR1, FGFR4, FGGY, FGR, FHL2, FIGNL1, FKBP11, FKBP2, FLNA, FLOT2, FLRT2, FNBP1L, FNDC3B, FNDC9, FOXA1, FOXG1, FOXJ3, FOXO3, FOXQ1, FRZB, FSHR, FSTL1, FTL, FTO, FUBP3, FUCA1, FURIN, FUS, FUT8, FXR1, FXYD3, FXYD5, FYB1, FYN, FZD1, FZD4, G3BP1, GAB1, GAB2, GABARAPL1, GABBR2, GABRG1, GADD45A, GAL, GALNT12, GALNT5, GAP43, GART, GAS1, GAS2L1, GAS6, GATA2, GATAD2B, GATM, GBA3, GBP1, GCA, GCDH, GCG, GCN1, GDI1, GFER, GFRA1, GGA2, GGA3, GH2, GHDC, GIMAP1, GIMAP2, GINS1, GINS2, GJA1, GJA5, GJB3, GK, GLO1, GLP1R, GLRX, GLRX5, GLS2, GLT8D1, GLUL, GM2A, GMFB, GMNN, GMPS, GNA14, GNA15, GNAI1, GNAO1, GNAQ, GNAS, GNB1, GNB3, GNB4, GNG10, GNG11, GNG12, GNG13, GNG4, GNG8, GNL2, GNPTAB, GOLGA4, GOLGA7B, GOLGA8H, GORASP2, GOSR2, GP1BA, GPAM, GPD1, GPM6B, GPNMB, GPR160, GPR161, GPSM2, GPT2, GPX6, GRAMD2B, GRB10, GRB2, GRIA1, GRIA3, GSDME, GSK3B, GSTM1, GSTM4, GSTP1, GSTT2, GSTZ1, GTF2B, GTF2E1, GTF2H1, GTF2H2, GTF2H3, GTF3A, GTF3C4, GTF3C5, GUCA2B, GUCY1A1, GUK1, GZMB, H1-0, H1-2, H2AC18, H2AC4, H2AC6, H2AX, H2BC11, H2BC14, H2BC21, H2BC5, H2BC9, H3-3A, H3-3B, H3C15, HAAO, HACD3, HADH, HADHB, HBB, HBE1, HBP1, HCFC1R1, HDAC1, HDAC3, HDGFL3, HERPUD1, HES1, HEYL, HHEX, HIBADH, HID1, HIF1A, HIF3A, HILPDA, HIPK1, HK2, HLA-A, HLA-C, HLA-DMA, HLA-DPA1, HLA-DQA1, HLA-DQA2, HLA-G, HMBOX1, HMGA1, HMGB2, HMGCR, HMGN3, HMGN4, HMMR, HNF4A, HNMT, HNRNPAB, HNRNPK, HOMER3, HOXA10, HOXA4, HOXA6, HOXA9, HOXC6, HPGDS, HPSE2, HPX, HRAS, HS3ST1, HS3ST3A1, HS6ST3, HSD11B1, HSP90AA1, HSPA1A, HSPA2, HSPA6, HSPA8, HSPA9, HSPD1, HSPE1, HTATIP2, HTR4, HTR5A, HTR7, HUWE1, HYOU1, IBTK, ICAM1, ID3, ID4, IDH1, IDH3G, IER3, IFI35, IFI44, IFI6, IFIT5, IFITM1, IFNA17, IFNA7, IFNAR1, IFNB1, IFNG, IGDCC3, IGF1, IGF2, IGF2BP3, IGFBP3, IGFBP4, IGFBP5, IGFBP6, IGFBP7, IGLL1, IKBKB, IKBKE, IL10, IL11, IL13RA1, IL15, IL17A, IL18R1, IL1B, IL1R2, IL1RN, IL20RB, IL21, IL22, IL23A, IL2RG, IL32, IL33R, IL4R, IL7R, IL9, ILF2, ILK, ILKAP, IMP3, IMPA1, ING2, INHBE, INPP4B, INPP5D, INPP5E, INS, INSIG1, INSIG2, INSR, IRAG2, IRAK1, IRF1, IRF6, ISG15, ISG20, ISG20L2, ISLR2, ISYNA1, ITCH, ITGA1, ITGA11, ITGA2B, ITGA6, ITGA8, ITGAE, ITGAV, ITGAX, ITGB1, ITGB2, ITGB3, ITGB4, ITIH4, ITM2B, ITPKA, ITPKB, ITPR3, IVNS1ABP, JADE1, JAK1, JAK2, JAM3, JARID2, JCAD, JPH2, JPT1, JUN, JUNB, JUND, KALRN, KAT6B, KAT7, KBTBD2, KCNA4, KCNAB1, KCNIP1, KCNJ10, KCNJ3, KCNK1, KCNK5, KCNQ3, KCNT2, KCTD3, KDM3A, KDM4B, KDM5B, KDM6B, KIAA1191, KIF18A, KIF1A, KIF20A, KIF21B, KIF2C, KIF3C, KIF5A, KIF5C, KIFC3, KIR2DL1, KIR3DS1, KIT, KITLG, KLB, KLF17, KLF4, KLHDC8A, KLHL2, KLHL7, KLK3, KLRC3, KLRK1, KMT2E, KMT5A, KPNA2, KRAS, KRT14, KRT16, KRT2, KRT36, KRT40, KRT5, KRT6B, KRT7, KRT8, KRT82, L3MBTL2, LACTB, LAMA4, LAMB1, LAMC1, LAMP2, LAP3, LAPTM5, LARP1, LAT, LCK, LCLAT1, LCN2, LCP2, LCT, LDHB, LDLR, LECT2, LEMD2, LENEP, LEPR, LETM2, LGALS2, LGALS3BP, LGR5, LHFPL2, LIFR, LILRB1, LIMK1, LITAF, LLGL1, LMNB1, LMNB2, LMO4, LNX1, LOC728392, LOXL1, LPCAT1, LRATD2, LRFN4, LRP1, LRP2BP, LRP4, LRP8, LRRC41, LRRC4C, LRRC52, LRRFIP2, LRRN2, LSM3, LSP1, LTBP4, LTF, LUM, LY6E, LY6G5C, LY6G6C, LYZ, MAD2L1, MAF, MAGEB6, MAGEE1, MAK16, MALT1, MAML2, MAML3, MAN2A1, MAN2A2, MAN2C1, MAP1B, MAP2K3, MAP2K4, MAP2K5, MAP2K7, MAP3K1, MAP3K20, MAP3K3, MAP3K7, MAP3K8, MAP4K1, MAP4K4, MAP7, MAPK1, MAPK10, MAPK12, MAPK13, MAPK14, MAPK3, MAPK6, MAPK8, MAPK9, MAPKAPK2, MAPRE2, MAPT, MARCKS, MARK3, MASP1, MAST4, MAT2A, MAX, MBD1, MBD2, MBOAT2, MBP, MC1R, MCC, MCHR1, MCL1, MCM2, MCM4, MCM5, MCM7, MCM9, MDFI, MDK, MDM2, ME2, MED1, MED13L, MED18, MED9, MEI1, MEST, MET, METTL25B, METTL9, MEX3D, MFAP5, MGA, MGAT1, MGAT2, MGAT4C, MGST2, MGST3, MIA2, MICA, MICU1, MITF, MKI67, MKNK1, MKRN1, MKRN2, MLC1, MLLT11, MLLT3, MLPH, MLST8, MMADHC, MME, MMP1, MMP14, MMP2, MMRN1, MNX1, MOK, MOS, MPC1, MPPED2, MPZL2, MRNIP, MRPL15, MRPL23, MRPL3, MRPL34, MRPL38, MRPL39, MRPL4, MRPS18B, MRPS7, MS4A4A, MS4A6A, MSANTD3, MSH2, MSLN, MSRA, MT-ATP6, MT-CO3, MT-ND5, MT1A, MT1G, MTF2, MTFR2, MTMR4, MTMR6, MTUS1, MUC7, MX1, MX2, MXD4, MXI1, MXRA5, MYADM, MYB, MYC, MYD88, MYG1, MYH7, MYH9, MYL12A, MYL2, MYL4, MYL5, MYO6, MYOF, MYRF, NAA38, NASP, NCAM1, NCAPH, NCBP1, NCBP2, NCF4, NCK1, NCOA3, NCOA5, NCOA6, NDC80, NDE1, NDRG1, NDUFA3, NDUFS2, NDUFS5, NDUFV1, NECTIN2, NECTIN3, NEDD4, NEFM, NEK1, NEK2, NEK4, NELFA, NELL2, NEXMIF, NFATC1, NFATC3, NFIL3, NFIX, NFKB1, NFKBIA, NFKBIB, NFKBIE, NFKBIZ, NGF, NHERF1, NID1, NID2, NKX2-5, NLRC5, NLRP10, NME4, NMNAT1, NMT2, NNAT, NOD1, NONO, NOP56, NOS1, NOTCH4, NPEPL1, NPR2, NPY, NPY5R, NR0B2, NR1D2, NR2F2, NR4A1, NR6A1, NRAS, NRCAM, NRG2, NRIP1, NRTN, NSD2, NSF, NSL1, NSMF, NTNG2, NUAK1, NUCB2, NUCKS1, NUCLEOLIN, NUDT22, NUDT5, NUMB, NUP107, NUP50, NUP58, NUP88, NUPR1, NUSAP1, NYAP1, OAS3, OASL, OAT, OCEL1, OCLN, ODC1, OGA, OIP5, OLFML3, OLIG2, OPCML, OPN3, OPTC, OPTN, OR10H4, OR6A2, OR6C1, OR6C6, ORAI2, ORC6, OS9, OTC, OTUB1, OTUB2, OXCT2, OXTR, P2RX4, P4HTM, PABPN1, PAGR1, PAK1, PAK1IP1, PAK6, PALLD, PAM, PANK2, PANX1, PAPPA, PAPSS1, PAQR8, PARK7, PARP12, PATL1, PAX1, PAXBP1, PBLD, PBRM1, PBX2, PBXIP1, PCBD2, PCDH10, PCDH11Y, PCDH7, PCK1, PCLAF, PCM1, PCMTD2, PCNA, PCP4L1, PCSK9, PDCD4, PDCD5, PDCD6, PDE1A, PDE4B, PDE8A, PDGFB, PDGFRA, PDHX, PDIK1L, PDK1, PDK2, PDK3, PDK4, PDLIM1, PDLIM4, PDPN, PDXK, PDZK1, PEA15, PELI1, PENK, PER1, PERP, PEX2, PEX3, PEX5, PFKFB3, PFKFB4, PFKP, PFN2, PGAP1, PGBD1, PGD, PGF, PGK1, PGLYRP2, PHACTR1, PHF1, PHF14, PHKA2, PHLDA1, PHLDB1, PHOX2B, PHYH, PHYHD1, PI3, PIAS1, PIAS2, PICK1, PIDD1, PIGR, PIK3AP1, PIK3CB, PIK3CG, PIK3R1, PIK3R2, PIK3R3, PIK3R4, PIK3R6, PIM3, PIR, PITPNB, PITPNC1, PIWIL2, PKD2, PKIG, PKM, PKN1, PKN2, PKNOX1, PKP2, PLA2G12A, PLA2G12B, PLA2G4B, PLA2G4E, PLA2G7, PLAC8, PLAGL2, PLAT, PLBD1, PLCB2, PLCB4, PLCG1, PLCG2, PLD1, PLD4, PLEC, PLET1, PLG, PLK1, PLK2, PLK4, PLOD2, PLP2, PLPP1, PLPP3, PLS1, PLSCR1, PLSCR3, PLXNA1, PLXNB1, PM20D2, PMAIP1, PMCH, PMM2, PNISR, PNMA1, PNN, PNP, PNPT1, POLA1, POLA2, POLD1, POLD4, POLE, POLR1A, POLR2B, POLR2E, POLR2F, POLR2I, POLR2J, POLR2K, POMC, POT1, POU4F1, PPAN, PPARG, PPAT, PPFIA1, PPFIBP2, PPIB, PPIH, PPL, PPP1CA, PPP1CB, PPP1R15A, PPP1R1B, PPP1R2, PPP2CA, PPP2R1A, PPP2R5A, PPP3CA, PPP3CC, PPP3R1, PPRC1, PRDM13, PRDM15, PRDM16, PRDM5, PRDX6, PRELID1, PRICKLE3, PRIM1, PRIM2, PRKACG, PRKAR1A, PRKAR2A, PRKAR2B, PRKCA, PRKCB, PRKCD, PRKD1, PRKD3, PRKX, PRMT2IP, PRMT3, PRMT8, PROM1, PRPF19, PRPH, PRPS2, PRR4, PRSS2, PSEN2, PSMA2, PSMA5, PSMB10, PSMB2, PSMB5, PSMB6, PSMB9, PSMC1, PSMC2, PSMC3, PSMC4, PSMC5, PSMC6, PSMD1, PSMD14, PSMD2, PSMD3, PSMD4, PSMD5, PSMD6, PSME4, PSMG3, PSRC1, PTEN, PTGER3, PTGER4, PTGES, PTGR1, PTGS2, PTK2B, PTP4A2, PTPN11, PTPN22, PTPN5, PTPN6, PTPRC, PTPRJ, PTPRS, PTTG1, PTX3, PURB, PUS1, PVALB, PYCR1, PYCR2, PYCR3, PYROXD1, QSOX1, R3HDM1, RAB11FIP1, RAB1A, RAB1B, RAB29, RAB31, RAB3B, RAB6A, RAB8A, RAC1, RAC2, RAD1, RAD23A, RAD51AP1, RAD51C, RADX, RAF1, RALA, RAMP2, RANBP10, RAP1A, RAP2A, RAPGEF2, RASA1, RASA4, RASL11A, RASL12, RASSF4, RAX, RB1, RBBP4, RBBP6, RBBP7, RBFOX2, RBL2, RBM12, RBM14, RBM25, RBM28, RBM34, RBMS1, RBMS3, RBPJ, RBPMS, RBX1, RCBTB1, RDH16, RECQL5, REEP6, REG3A, RENBP, RER1, RFC2, RFC3, RGMA, RGR, RGS2, RHAG, RHCG, RHOG, RHOQ, RIF1, RIN1, RIN2, RIPK1, RIPK2, RIPOR2, RIT2, RND2, RND3, RNF10, RNF13, RNF144A, RNF187, RNF19B, RNF41, RNH1, ROCK2, RORB, RPL12, RPL18, RPL27A, RPL30, RPL32, RPL35, RPL35A, RPL36, RPL36A, RPL6, RPL8, RPS15A, RPS19, RPS2, RPS27A, RPS27L, RPS6, RPS6KA1, RPS6KA5, RPS7, RPS9, RPSA, RRAGC, RRAGD, RRM1, RRM2, RRN3, RRP1, RRP1B, RRS1, RSPRY1, RTL8C, RTN3, RUNDC3B, RUNX1, RUNX2, RUNX3, RXFP2, RXRA, RXYLT1, RYR2, S100A12, S100A4, S100A6, S100P, S1PR3, SAE1, SAMD9, SAP18, SAP30, SARS2, SASH1, SATB1, SCAMP1, SCAMP2, SCARB1, SCGB2A2, SCGN, SCNN1A, SCNN1D, SCRN1, SCTR, SDC2, SDCCAG8, SDHB, SDHC, SDHD, SEC61B, SEH1L, SEL1L, SELENOP, SELENOT, SELENOW, SEMA3C, SEMA4B, SEMA7A, SEPSECS, SEPTIN5, SERF2, SERP1, SERPINA1, SERPINA3, SERPINB1, SERPINB6, SERPINE1, SERPINE2, SERPINF1, SERPING1, SERPINH1, SERPINI1, SESN2, SESN3, SETD1A, SEZ6L, SFMBT1, SFN, SFRP1, SFRP4, SGMS2, SH2B1, SH2B3, SH3BGR, SH3BGRL, SH3BP5, SH3GL2, SHC1, SHC3, SHMT1, SHMT2, SIDT1, SIK3, SIN3B, SIT1, SKA2, SLA, SLBP, SLC11A1, SLC11A2, SLC12A2, SLC12A4, SLC15A1, SLC15A2, SLC16A12, SLC16A4, SLC16A5, SLC16A6, SLC1A5, SLC1A6, SLC20A2, SLC25A16, SLC25A25, SLC25A47, SLC25A5, SLC25A51, SLC26A1, SLC27A2, SLC29A1, SLC2A1, SLC2A6, SLC2A9, SLC30A6, SLC31A2, SLC32A1, SLC33A1, SLC34A3, SLC35C1, SLC35E3, SLC35F2, SLC37A1, SLC37A3, SLC38A2, SLC38A5, SLC40A1, SLC43A3, SLC44A1, SLC48A1, SLC4A1, SLC5A2, SLC6A18, SLC6A2, SLC6A6, SLC7A11, SLC7A2, SLC7A8, SLC8A1, SLC8A2, SLC8A3, SLCO3A1, SLFN12L, SLIT3, SLITRK1, SMAD2, SMAD5, SMAD7, SMARCA5, SMARCD2, SMC2, SMC4, SMG1, SMG5, SMOC1, SMURF1, SMYD2, SNAP29, SNAPC2, SNAPC5, SNCG, SNN, SNRNP35, SNRPA, SNRPA1, SNRPB, SNRPF, SNRPG, SNTB1, SNX10, SOCS1, SOCS3, SOCS4, SOD1, SOD2, SORBS3, SORD, SORL1, SORT1, SOS1, SOS2, SOX12, SOX2, SOX4, SOX7, SOX9, SPAG5, SPARC, SPCS3, SPDL1, SPIB, SPIDR, SPIN1, SPIN3, SPINK2, SPINK5, SPINT2, SPNS1, SPP1, SPRR1A, SPRR2B, SPRR3, SPTAN1, SPTLC2, SQLE, SRC, SRF, SRI, SRM, SRPRB, SRSF1, SRSF2, SRSF3, SRSF4, SRSF6, SSBP1, SSBP4, SSRP1, SSU72, ST6GAL1, ST6GALNAC2, ST8SIA2, STAR, STARD10, STARD7, STAT5A, STAU1, STC1, STK26, STMN2, STMP1, STRN3, STX19, STX2, STXBP5, SUB1, SUCLG1, SUGT1, SULT1C2, SUPT16H, SUPT3H, SUV39H1, SV2C, SVIP, SYDE1, SYDE2, SYK, SYNCRIP, SYNJ1, SYPL1, SYT1, SYT10, TAB1, TAF4, TAFA5, TAL1, TANK, TARS1, TARS3, TAX1BP1, TAX1BP3, TBC1D1, TBC1D14, TBC1D16, TBC1D20, TBC1D5, TBC1D8B, TBCB, TBX1, TC2N, TCAIM, TCEA1, TCF19, TCF4, TCHH, TCHP, TDO2, TDP2, TEKT2, TENT5B, TERT, TEX15, TEX19, TFAP2A, TFAP2B, TFDP1, TFE3, TFF3, TFPI, TGFB1, THBS1, THBS2, THBS4, TIAM1, TIE1, TIMM21, TINAGL1, TIPE2, TJP1, TLCD4, TLDC2, TLE6, TLN1, TLR2, TLR4, TLR7, TMED8, TMEFF1, TMEM100, TMEM106B, TMEM106C, TMEM120B, TMEM123, TMEM177, TMEM184A, TMEM184B, TMEM191B, TMEM205, TMEM242, TMEM254, TMEM259, TMEM39A, TMEM60, TMEM63A, TMEM64, TMSB4X, TMT1A, TNC, TNF, TNFAIP2, TNFAIP3, TNFAIP6, TNFRSF11B, TNFRSF19, TNFRSF1A, TNFRSF25, TNFSF9, TNNC1, TNNC2, TNNI1, TNNT3, TNPO1, TNRC6A, TNRC6B, TNRC6C, TOMM40, TOP1, TOP2A, TOPBP1, TP53, TP53BP2, TPD52L1, TPM1, TPM2, TPM3, TPO, TPR, TPT1, TPX2, TRADD, TRAF3IP3, TRAM1, TRANK1, TRAP1, TRAPPC1, TRDN, TRIB3, TRIM14, TRIM2, TRIM8, TRIP13, TRMT11, TRMT5, TRMT61A, TROAP, TRPC6, TSC1, TSC22D3, TSHR, TSHZ2, TSPAN12, TSPAN15, TSPAN17, TSPOAP1, TSPYL2, TSR1, TTBK1, TTC33, TTPA, TTYH2, TUBA1A, TUBA4B, TUBA8, TUBB2A, TUBB3, TUBB6, TUBGCP2, TUBGCP4, TUFT1, TUSC2, TXNRD1, TXNRD2, TYROBP, TYRP1, U2AF2, UAP1, UBAP2L, UBE2B, UBE2C, UBE2D1, UBE2E1, UBE2E3, UBE2N, UBE2O, UBE2U, UBL7, UCHL1, UCP2, UGGT1, UGT1A3, UGT1A8, UGT8, UHMK1, UHRF1, UNC119, UNC5A, UPP1, UQCR10, UQCRC2, UQCRQ, URI1, USF1, USP10, USP12, USP19, USP34, UTS2, VAMP5, VAMP8, VASP, VAX2, VBP1, VDAC2, VEGFA, VEGFB, VEGFD, VIPR2, VLDLR, VPREB3, VPS13B, VPS9D1, VTN, WARS1, WASF3, WBP1, WDHD1, WDR4, WDR59, WDR83OS, WEE1, WIF1, WIPF1, WIPI1, WNK4, WNT4, WNT5A, WNT7A, WNT8A, WNT9B, WWOX, WWTR1, XAF1, XBP1, XIRP1, XK, XPO1, XRCC6, YIPF2, YIPF3, YTHDC1, YTHDC2, YWHAB, YWHAH, YWHAQ, YWHAZ, YY1, ZAP70, ZBTB16, ZBTB18, ZC2HC1C, ZC3H12A, ZC3HAV1, ZCCHC24, ZCCHC4, ZDHHC11, ZDHHC6, ZFP36, ZFP36L1, ZFP36L2, ZFYVE16, ZNF117, ZNF184, ZNF22, ZNF273, ZNF292, ZNF474, ZNF560, ZNF593, ZNF649, ZNF706, ZPBP, ZRANB1, ZSCAN2
